Paper: PMC5541947
Source: Rummagene, which extracts columns of genes from supplementary tables. Genes are given as human symbols even where the study used another organism, and not in the table's order.

Column: v1.xml-Table_1-Subunit
Genes (14): COMMD3 COMMD6 VPS35L COMMD8 COMMD4 COMMD10 VPS26C COMMD7 COMMD2 COMMD1 CCDC22 CCDC93 COMMD9 COMMD5
